Gene lists read by software from the paper's tables and supplementary files (Rummagene). Names were converted to human gene symbols, whatever the organism studied; row order is not kept.

Genes (11): EIF3E, EIF3G, EIF3H, UXT, EEF1B2, EEF1G, TUT1, EIF3K, EIF3D, PHB2, FBL
Column: Table_1.xlsx-Goat_BTM_HNGC-M245
Caption: The homologies, novel annotations, and the final lists of BTM genes are provided in **Supplementary Materials**  Click here for additional data file

Genes (6): PLIN5, RASSF6, MACF1, SNAPC1, SLC5A8, PMEPA1
Column: Table_1.xlsx-Goat_BTM_HNGC-M246
Caption: The homologies, novel annotations, and the final lists of BTM genes are provided in **Supplementary Materials**  Click here for additional data file

Genes (7): FAAP100, ALDH16A1, CCDC85B, TBL3, SSNA1, RASSF7, FBXL15
Column: Table_1.xlsx-Goat_BTM_HNGC-M248
Caption: The homologies, novel annotations, and the final lists of BTM genes are provided in **Supplementary Materials**  Click here for additional data file

Genes (7): LEP, LY75, PLIN4, ANKRD44, TIMP4, CIDEC, HS2ST1
Column: Table_1.xlsx-Goat_BTM_HNGC-M249
Caption: The homologies, novel annotations, and the final lists of BTM genes are provided in **Supplementary Materials**  Click here for additional data file

Genes (10): SLC40A1, ASGR2, TLR8, BCL6, TNFSF13B, ASGR1, IL1R2, TBXAS1, AP1S2, FBLN1
Column: Table_1.xlsx-Goat_BTM_HNGC-M25
Caption: The homologies, novel annotations, and the final lists of BTM genes are provided in **Supplementary Materials**  Click here for additional data file

Genes (8): SNRPD3, LSM5, LSM3, RBMX, SF3B6, MAGOH, SNRPA, SNRPD1
Column: Table_1.xlsx-Goat_BTM_HNGC-M250
Caption: The homologies, novel annotations, and the final lists of BTM genes are provided in **Supplementary Materials**  Click here for additional data file

Genes (29): CDH17, NR1I2, EPS8L3, CDX2, CDX1, TRIM15, USH1C, IL22RA1, HNF4G, CRABP2, HNF4A, LGALS4, HMGCS2, RNF128, PPP1R14D, LRRC19, CLRN3, GIPC2, MYO1A, GPA33, DDC, SLC39A5, CDHR5, CCL14, GUCY2C, VIL1, A1CF, FABP1, TINAG
Column: Table_1.xlsx-Goat_BTM_HNGC-M26_0
Caption: The homologies, novel annotations, and the final lists of BTM genes are provided in **Supplementary Materials**  Click here for additional data file

Genes (19): TINAG, RNF128, CLRN3, LGALS4, ARSL, TRIM15, HNF4A, GIPC2, CDHR5, CYP3A7, RNF186, VIL1, LRRC19, TM4SF5, A1CF, USH1C, DDC, CCL14, HNF4G
Column: Table_1.xlsx-Goat_BTM_HNGC-M26_1
Caption: The homologies, novel annotations, and the final lists of BTM genes are provided in **Supplementary Materials**  Click here for additional data file

Genes (14): HNF4A, FOXA3, LRRC19, USH1C, A1CF, TRIM15, LGALS4, DDC, CCL14, VIL1, CLRN3, CLDN2, RNF128, HNF4G
Column: Table_1.xlsx-Goat_BTM_HNGC-M26_2
Caption: The homologies, novel annotations, and the final lists of BTM genes are provided in **Supplementary Materials**  Click here for additional data file

Genes (17): CXCL12, CXCL11, IFNG, CXCL9, CCL20, CXCL10, CXCL13, CCL4, CCL8, PPBP, CXCL5, CCL3, CXCL8, CCL2, CCL5, XCL1, CCL19
Column: Table_1.xlsx-Goat_BTM_HNGC-M27_0
Caption: The homologies, novel annotations, and the final lists of BTM genes are provided in **Supplementary Materials**  Click here for additional data file

Genes (12): CXCL5, CXCL9, CCL4, CXCL10, CXCL13, ANXA1, CCL5, XCL1, CCL20, CCR1, CCL2, CXCL11
Column: Table_1.xlsx-Goat_BTM_HNGC-M27_1
Caption: The homologies, novel annotations, and the final lists of BTM genes are provided in **Supplementary Materials**  Click here for additional data file

Genes (10): IL1A, IL6, CCL3, TNF, IL1B, PTX3, CCRL2, C3, CXCL8, CCL20
Column: Table_1.xlsx-Goat_BTM_HNGC-M29
Caption: The homologies, novel annotations, and the final lists of BTM genes are provided in **Supplementary Materials**  Click here for additional data file

Genes (46): CDK14, UBASH3A, CD3E, TIMP2, ASAP2, FGD4, TLR2, BCL6, HPSE, ECM1, LRP1, NOD2, GATA3, HMOX1, ENG, TRAT1, SOX7, SHANK3, LYN, ADAP2, SULF2, SYK, CCN2, APCDD1, FOXO1, C5AR1, ZNF423, TIAM2, KIF26A, CSF1R, PRKCD, WLS, PSD3, TLR5, PLXNB2, S100A12, PTK2, GH1, JUP, FZD8, CCR1, KLF4, GAB1, IL1RN, RGL1, BMP2
Column: Table_1.xlsx-Goat_BTM_HNGC-M3
Caption: The homologies, novel annotations, and the final lists of BTM genes are provided in **Supplementary Materials**  Click here for additional data file

Genes (18): NAV1, KIF26A, TNS1, CD9, MPP1, CALD1, TPM1, SELP, ALOX12, PROS1, SEMA6A, PDGFA, ITGB3, GAB1, PTK2, CCN2, HBEGF, ESAM
Column: Table_1.xlsx-Goat_BTM_HNGC-M30
Caption: The homologies, novel annotations, and the final lists of BTM genes are provided in **Supplementary Materials**  Click here for additional data file

Genes (12): GADD45B, DUSP1, SIK1, TNFAIP3, RARA, OSM, THBS1, JUNB, IL1B, IL1A, CXCL8, PPP1R15A
Column: Table_1.xlsx-Goat_BTM_HNGC-M31
Caption: The homologies, novel annotations, and the final lists of BTM genes are provided in **Supplementary Materials**  Click here for additional data file

Genes (22): ACAP1, GNAI2, PFN1, NRBP1, GNB2, NUCB1, CORO1A, NR1H2, ABHD17A, CCDC22, UBE2M, FLNA, PPP2R1A, POR, TGFB1, TLN1, PPP1CA, ACTN4, HGS, AKT1, ZYX, APEH
Column: Table_1.xlsx-Goat_BTM_HNGC-M32_0
Caption: The homologies, novel annotations, and the final lists of BTM genes are provided in **Supplementary Materials**  Click here for additional data file

Genes (21): AP2M1, ACAP1, PKN1, MAP7D1, GNB2, EHMT2, SIPA1, MLF2, PFN1, ZYX, HGS, ACTN4, PNPLA6, DNM2, TLN1, MAP2K2, TGFB1, FLNA, NBEAL2, AKT1, GNAI2
Column: Table_1.xlsx-Goat_BTM_HNGC-M32_1
Caption: The homologies, novel annotations, and the final lists of BTM genes are provided in **Supplementary Materials**  Click here for additional data file

Genes (19): CORO1A, SIPA1, SH2B1, STXBP2, APEH, TGFB1, TLE5, UBE2M, ATP5F1D, ABHD17A, TECR, CCDC22, DEF6, BRD2, CLPTM1, CBX4, ACAP1, TSC2, HGS
Column: Table_1.xlsx-Goat_BTM_HNGC-M32_2
Caption: The homologies, novel annotations, and the final lists of BTM genes are provided in **Supplementary Materials**  Click here for additional data file

Genes (16): NRBP1, CNOT3, GNAI2, DGKZ, LTBP3, POR, NBEAL2, ABHD17A, ACAP1, RHOG, HGS, UBE2M, NR1H2, CLPTM1, GNB2, CORO1A
Column: Table_1.xlsx-Goat_BTM_HNGC-M32_3
Caption: The homologies, novel annotations, and the final lists of BTM genes are provided in **Supplementary Materials**  Click here for additional data file

Genes (14): MAZ, UBE2M, BRD2, CNOT3, CORO1A, NRBP1, NR1H2, ABHD17A, DEF6, SH2B1, GNB2, DGKZ, HGS, ACAP1
Column: Table_1.xlsx-Goat_BTM_HNGC-M32_4
Caption: The homologies, novel annotations, and the final lists of BTM genes are provided in **Supplementary Materials**  Click here for additional data file

Genes (14): UBE2M, PPP1R9B, RALY, GET3, MAZ, ACIN1, NUCB1, TLE5, DNM2, HMG20B, AP2M1, NRBP1, PKN1, MLF2
Column: Table_1.xlsx-Goat_BTM_HNGC-M32_5
Caption: The homologies, novel annotations, and the final lists of BTM genes are provided in **Supplementary Materials**  Click here for additional data file

Genes (11): AKT1, NUCB1, HGS, PPP2R1A, AP2M1, PSMD3, MLF2, PKN1, TGFB1, HMG20B, DNM2
Column: Table_1.xlsx-Goat_BTM_HNGC-M32_6
Caption: The homologies, novel annotations, and the final lists of BTM genes are provided in **Supplementary Materials**  Click here for additional data file

Genes (10): EIF4G1, STK11, DCAF15, BRD2, TLE5, HGS, MAP2K2, MAP7D1, UBE2M, TSC2
Column: Table_1.xlsx-Goat_BTM_HNGC-M32_7
Caption: The homologies, novel annotations, and the final lists of BTM genes are provided in **Supplementary Materials**  Click here for additional data file

Genes (10): ATP2A3, SPTAN1, TGFB1, AKT1, FLNA, ZYX, AP2M1, ACIN1, MAP7D1, TLN1
Column: Table_1.xlsx-Goat_BTM_HNGC-M32_8
Caption: The homologies, novel annotations, and the final lists of BTM genes are provided in **Supplementary Materials**  Click here for additional data file

Genes (11): STAB1, ARRB2, GPX1, AIF1, FCER1G, TNFSF13, TLR4, TBC1D8, CARD9, APOBR, TYROBP
Column: Table_1.xlsx-Goat_BTM_HNGC-M33
Caption: The homologies, novel annotations, and the final lists of BTM genes are provided in **Supplementary Materials**  Click here for additional data file

Genes (10): VCL, ACTN1, CALD1, THBS1, CCN2, MYLK, PLPP3, NR2F2, TPM2, TPM1
Column: Table_1.xlsx-Goat_BTM_HNGC-M34
Caption: The homologies, novel annotations, and the final lists of BTM genes are provided in **Supplementary Materials**  Click here for additional data file

Genes (14): TNFRSF9, JUNB, TNF, FOSB, FOS, IL2RA, TNFRSF4, IFNG, PRF1, ATF3, JUN, EGR1, GZMB, FASLG
Column: Table_1.xlsx-Goat_BTM_HNGC-M35_0
Caption: The homologies, novel annotations, and the final lists of BTM genes are provided in **Supplementary Materials**  Click here for additional data file

Genes (11): TNF, FASLG, IL2RB, FOSL1, IL2RA, PRF1, GZMB, IFNG, TNFRSF4, TNFRSF18, TNFRSF9
Column: Table_1.xlsx-Goat_BTM_HNGC-M35_1
Caption: The homologies, novel annotations, and the final lists of BTM genes are provided in **Supplementary Materials**  Click here for additional data file

Genes (8): CD40LG, ITGA4, CD3E, VCAM1, CD3D, CD8A, CXADR, TYROBP
Column: Table_1.xlsx-Goat_BTM_HNGC-M36
Caption: The homologies, novel annotations, and the final lists of BTM genes are provided in **Supplementary Materials**  Click here for additional data file

Genes (296): TFF3, DOCK5, IL18RAP, OLR1, CD177, ATP5MK, CMTM2, BCL6, DYSF, ABCA13, PLXDC2, LRP12, BLM, LYN, TSHR, ANPEP, ANXA5, PRRG4, ELANE, SLC27A2, BANK1, CYP4F2, BCL11B, TUBG1, RASGRP4, TLR5, VSIG10, RAD54B, IL1R2, PID1, ADAP2, BEX1, SERPINB10, PAX5, PTGS2, FOXO1, LYZ, RNF150, LRG1, CD3E, LGALS12, TM6SF1, ICOSLG, EBF1, DBF4, BORA, FCAR, KCNK5, JAG1, NCAPD2, MS4A7, KIAA0513, NAV1, SIRPB1, TRAT1, SGK1, MARCHF1, CCNE1, F13A1, STEAP4, LCN2, STK32B, CEBPE, VPREB1, MSH2, GALNT6, CKAP2, VNN1, CIITA, MAL, PRKAR2B, ARAP3, AZU1, LRRK2, GNAI1, CXCR2, CD22, HCAR2, LPCAT2, ACSL1, CDKN2C, RUNX2, FCGR3A, UBASH3A, CHI3L1, SLA2, GAS2L3, IQGAP3, CRISP3, FBP1, CCN2, GXYLT2, CLEC5A, ROPN1L, OLFM4, BASP1, ACP3, SMPDL3A, NDST3, CREB5, PRAM1, DIPK1B, NRGN, CRISPLD2, CHI3L2, ASIC1, GPR84, IL1R1, PSRC1, ENTPD1, NLRP3, LAT2, CD7, SLC24A4, BARD1, NCAPD3, HNRNPLL, CSRP2, CHAF1B, NFE2, RANBP1, BST1, INHBA, SFN, TMEM176B, LRP1, RNASE2, AFDN, MACROD2, SMCO4, SAC3D1, ST3GAL6, GPBAR1, SLPI, RNASE6, MTARC1, LARGE1, CCDC150, KIF16B, CD72, SLC22A15, TNFAIP6, C3AR1, SVIL, ATP8B4, PTK2, CCR9, OTULINL, PPIL4, NLRC4, KNSTRN, FGD4, MGAM, ERI2, RETN, VANGL1, MS4A3, LTF, ITGAM, SAMHD1, BRCA2, PLA2G7, ADGRG3, CSF2RB, GSN, ARG1, FAM43A, SULF2, GAS2L1, NUP37, PSD3, MCEMP1, VNN2, ORC6, AQP9, RAD51C, CAMK4, MYB, ANXA3, REXO5, TREM1, ACTN1, CD19, RHOU, KCNJ15, CDA, FKBP14, SLCO4C1, CD3G, IMPA2, STX11, PDGFC, PXYLP1, QPCT, MBOAT2, NACC2, CA4, ENG, ADGRE1, JAML, SLC22A4, ZNF608, CLEC12A, TENT5A, RFC2, MMP9, MANSC1, MARCHF3, CTSS, LRRC4, BTK, CYFIP1, SLC19A2, JUP, HP, HK3, UPP1, HAL, S100A8, ELOVL4, LGALS3, PRTN3, ARHGEF40, LY96, MGST1, TACSTD2, MEGF9, MYO7B, KLF5, NME8, JAM3, PEX5L, RGL1, NCF4, SMC4, PROK2, P2RY13, PKMYT1, MMP8, APOBR, HMGB2, ADCY9, IGFBP7, DOK3, TLR7, BPI, BLVRB, MCM3, DTYMK, ZNF467, SH2D1A, ESCO2, DHCR24, PADI2, RBBP8, CDK14, VPREB3, GAB1, GRAP2, MCTP1, F5, EMILIN2, MYCL, CACNA2D3, ALDH1A1, TSPAN2, PYGL, ARHGEF10L, BMX, CD9, ALKAL2, TMEM176A, TCN1, OSCAR, B3GNT5, PFKFB4, PCBP3, CTSG, LIN7A, SLC40A1, OGN, SIGLEC5, DUSP6, CD2, CENPL, LAT, GH1, SLC26A8, KCNE3, MEF2C, PRTFDC1, PTX3, UNG, RAB32, SCD, MCM7
Column: Table_1.xlsx-Goat_BTM_HNGC-M37_0
Caption: The homologies, novel annotations, and the final lists of BTM genes are provided in **Supplementary Materials**  Click here for additional data file

Genes (40): CREB5, PTAFR, C5AR1, KRT23, VNN2, BASP1, NCF4, CDA, CMTM2, PROK2, MANSC1, KPNA2, LIN7A, KCNJ15, FCGR3A, ADGRG3, ATP5MK, GLT1D1, MME, ALPL, CHI3L1, SFN, NLRP12, NFE2, MSRB1, SLC22A4, HCAR2, LRRC4, REPS2, TREM1, STEAP4, LRG1, MGAM, RNF24, MXD1, PFKFB4, ST6GALNAC2, PYGL, FFAR2, CSF3R
Column: Table_1.xlsx-Goat_BTM_HNGC-M37_1
Caption: The homologies, novel annotations, and the final lists of BTM genes are provided in **Supplementary Materials**  Click here for additional data file

Genes (18): TMED6, SCD, UNC93B1, ACSL1, SGK1, ELOVL4, DIPK1B, MARCHF1, TLR7, LPCAT2, TLR8, TBXAS1, CD4, CYP4F2, SORT1, DHCR24, WFS1, MGST1
Column: Table_1.xlsx-Goat_BTM_HNGC-M37_2
Caption: The homologies, novel annotations, and the final lists of BTM genes are provided in **Supplementary Materials**  Click here for additional data file

Genes (10): CKAP2, NCAPD3, BLM, NUP37, RUVBL1, RBBP8, NCAPD2, CCNE1, VRK1, SAC3D1
Column: Table_1.xlsx-Goat_BTM_HNGC-M37_3
Caption: The homologies, novel annotations, and the final lists of BTM genes are provided in **Supplementary Materials**  Click here for additional data file

Genes (9): CCL5, ICAM1, CXCR6, HCK, TNF, CXCR4, CCL4, CCL2, CXCL8
Column: Table_1.xlsx-Goat_BTM_HNGC-M38
Caption: The homologies, novel annotations, and the final lists of BTM genes are provided in **Supplementary Materials**  Click here for additional data file

Genes (10): ITGB2, ITK, VCAM1, VAV1, ITGA4, TXK, PRKCB, ITGAL, PLCG1, PIK3CD
Column: Table_1.xlsx-Goat_BTM_HNGC-M39
Caption: The homologies, novel annotations, and the final lists of BTM genes are provided in **Supplementary Materials**  Click here for additional data file

Genes (295): NEK2, ANLN, MCM4, CENPF, CENPN, AIF1, NUF2, NSD2, SPDL1, MCM6, STAB1, PTTG1, MIS18A, DLGAP5, POLA1, SUV39H2, MKI67, CENPA, TGFBI, KIF14, KIF18A, TLR4, HPSE, CST3, VCAN, TIMELESS, CKS1B, H2AX, HNMT, CCNB1, PRIM1, GRN, CD302, DONSON, RFC5, NDC80, PTAFR, CSF2RA, GMNN, TBXAS1, RAD54L, KYNU, RXRA, LMNB1, ASGR2, TACC3, DDIAS, ASGR1, KIF2C, DEPDC1B, RFC3, SIRPA, UBE2S, MARCKS, KIF4A, NPL, SORT1, FBXO5, NLRP12, CKAP2L, CEBPA, CD163, LGALS2, ORC1, POC1A, PRKCD, GINS2, CDC25C, PLXNB2, CEP55, TYROBP, NCAPH, NUSAP1, KIF23, CENPK, CDCA2, KLF4, CENPE, OIP5, PLK1, WDR76, SEMA4A, KIF11, MELK, ASF1B, WDHD1, SGO2, SPAG5, CDC45, CCNE2, IL1RN, ECT2, DTL, EPB41L3, LRRC25, ADGRE2, CENPI, FCER1G, RAB31, POLE2, CCNF, CFP, POLA2, CYBB, GINS1, RRM2, KNTC1, SLC15A3, ESPL1, RMI2, LRR1, CENPH, CHEK1, DEPDC1, CLEC4A, CCDC34, CHAC2, CSF1R, CDCA8, MND1, MYOF, HSPA6, CD1D, RRM1, CENPW, WDFY3, IFI30, LY86, TIPIN, CCNA2, EZH2, HJURP, CKS2, LMO2, CDCA7, HELLS, CSF3R, RNASEH2A, MCM5, BRCA1, UHRF1, SIRPB2, ATAD2, CSTA, PAICS, MTFR2, PARPBP, MCM10, S100A12, SERPINA1, CD33, CENPM, DNA2, S100A9, NCF2, KIF20B, MPEG1, AURKB, DHFR, PGLYRP1, KIF18B, ZWILCH, PCDHA3, CCR1, NCAPG, HMOX1, NOD2, SPC24, KIFC1, DMXL2, GLT1D1, CIP2A, SLC11A1, CD36, SYK, MAD2L1, RIN2, GGH, TTK, FXYD6, GPSM2, CTSH, NEIL3, CYP1B1, RNF130, CDC6, FYB1, CDC25A, S100A11, STMN1, TIMP2, BUB1, TOP2A, ALOX5, E2F8, PCNA, PLBD1, TNFAIP2, TMEM106C, MCM2, RAD51, FEN1, TNS3, BUB1B, ZNF367, CDKN3, TLR2, NCAPG2, CFD, RTN1, SHCBP1, SPC25, CEBPD, SCPEP1, CD14, KCTD12, UBE2T, ALDH2, TRIP13, FCGRT, MAFB, TK1, NCF1, TCF19, RFC4, CDC20, CPPED1, CCNB2, PLAUR, SKA1, CD86, RAD51AP1, RASSF4, MSRB1, LMNB2, POLQ, BIRC5, KIF20A, CDT1, SPI1, TLR8, KIF15, HMMR, RBM47, FANCI, STIL, FGR, IGSF6, CENPU, CPVL, CLEC7A, PBK, RACGAP1, FGL2, IL13RA1, TFEC, FIRRM, AOAH, MTMR11, IRAK3, TROAP, C5AR1, TNFSF13, ZWINT, CDCA5, SKA3, PRC1, CDCA3, CLEC4E, SLC7A7, TPX2, ERCC6L, E2F2, CD93, ASPM, FES, SACK1D, TYMS, DAPK1, HCK, SLC31A2, TMPO, CHST15, AURKA, E2F7, FCGR1A, GINS4, SMC2, FANCD2, PLK4, MYBL2, RMI1, EXO1, SHTN1, GCA
Column: Table_1.xlsx-Goat_BTM_HNGC-M4_0
Caption: The homologies, novel annotations, and the final lists of BTM genes are provided in **Supplementary Materials**  Click here for additional data file

Genes (136): CDC45, CCNA2, BUB1B, CCNF, POLA2, MND1, CKS2, HJURP, RAD51, KIF18A, CENPA, ASPM, E2F8, SPC24, SKA1, BRCA1, CCNB1, KIF11, GINS4, MYBL2, CDC25A, CHEK1, KIF20A, PLK4, SACK1D, CENPN, DNA2, PRIM1, RFC5, PLK1, ZWILCH, CDKN3, MCM5, MELK, FANCI, KIF2C, CENPW, CCNE2, RRM2, TPX2, MCM10, CDC20, SUV39H2, CDCA2, ZWINT, KIFC1, PCNA, GPSM2, DTYMK, CHAF1B, RANBP1, PRKAR2B, NCAPD3, FBXO5, PRC1, ECT2, MAD2L1, CCNB2, OIP5, NUSAP1, DDIAS, CKS1B, TOP2A, CENPI, SPDL1, SPAG5, CENPM, TIMELESS, SPC25, TUBG1, MCM2, DHFR, CENPE, NDC80, H2AX, E2F7, KIF23, CENPH, E2F2, POLE2, TTK, EXO1, PBK, NUF2, TYMS, NCAPG, SMC2, CENPF, MCM4, ESPL1, AURKB, CDT1, BIRC5, POLA1, GINS1, CDC6, KNTC1, CDCA3, CDC25C, UBE2S, FEN1, BUB1, CDCA8, CENPU, AURKA, MCM6, NEK2, RFC4, GMNN, ERCC6L, DLGAP5, HELLS, CENPK, FANCD2, RFC3, TIPIN, KIF15, RACGAP1, CDCA5, SMC4, RAD54L, GINS2, KIF20B, STMN1, ANLN, MKI67, NCAPG2, DTL, UHRF1, TACC3, CEP55, SGO2, TRIP13, KIF18B, PTTG1, NCAPH
Column: Table_1.xlsx-Goat_BTM_HNGC-M4_1
Caption: The homologies, novel annotations, and the final lists of BTM genes are provided in **Supplementary Materials**  Click here for additional data file

Genes (13): RRM2, DTL, CCNE2, STEAP3, GINS2, PERP, CCNB2, CHEK1, CDC25A, CCNE1, CCNB1, BRCA1, MELK
Column: Table_1.xlsx-Goat_BTM_HNGC-M4_10
Caption: The homologies, novel annotations, and the final lists of BTM genes are provided in **Supplementary Materials**  Click here for additional data file

Genes (11): RAD54L, SUV39H1, AURKB, TK1, RAD51C, CDCA3, SPDL1, CCNA2, MELK, HASPIN, STMN1
Column: Table_1.xlsx-Goat_BTM_HNGC-M4_11
Caption: The homologies, novel annotations, and the final lists of BTM genes are provided in **Supplementary Materials**  Click here for additional data file

Genes (11): CKS2, CENPA, KIF11, NME1, MCM6, BIRC5, CCNB1, BCAT1, TK1, CDCA7, TOP2A
Column: Table_1.xlsx-Goat_BTM_HNGC-M4_12
Caption: The homologies, novel annotations, and the final lists of BTM genes are provided in **Supplementary Materials**  Click here for additional data file

Genes (10): HCK, FES, LCP1, EPB41L3, PRKCD, HOMER3, IFI30, KCTD12, PAK1, TNS3
Column: Table_1.xlsx-Goat_BTM_HNGC-M4_13
Caption: The homologies, novel annotations, and the final lists of BTM genes are provided in **Supplementary Materials**  Click here for additional data file

Genes (9): DEPDC1, CEP55, ECT2, PRC1, DEPDC1B, ARHGAP19, RACGAP1, E2F2, DDIAS
Column: Table_1.xlsx-Goat_BTM_HNGC-M4_14
Caption: The homologies, novel annotations, and the final lists of BTM genes are provided in **Supplementary Materials**  Click here for additional data file

Genes (10): HCK, RTN1, TNFSF13, LGALS3, FES, SLC31A2, APLP2, MYCL, EPB41L3, LGALS1
Column: Table_1.xlsx-Goat_BTM_HNGC-M4_15
Caption: The homologies, novel annotations, and the final lists of BTM genes are provided in **Supplementary Materials**  Click here for additional data file

Genes (33): KIF14, NCAPG, BUB1, MYBL2, CKAP2L, AURKA, ERCC6L, TPX2, PLK1, CENPE, TRIP13, TUBG1, KIF23, NUSAP1, SGO1, SPC25, ECT2, KIF20A, RAD51AP1, FBXO5, ASPM, CENPU, ESPL1, CDC20, NDC80, ASF1B, BUB1B, CDC25C, WEE1, PRC1, CEP55, HJURP, GINS2
Column: Table_1.xlsx-Goat_BTM_HNGC-M4_2
Caption: The homologies, novel annotations, and the final lists of BTM genes are provided in **Supplementary Materials**  Click here for additional data file

Genes (26): CD1D, IGSF6, CD86, SLC8A1, TLR5, CHST15, JAML, SLC24A4, RNASE6, SLC2A6, CD14, MTMR11, MPEG1, CLEC4A, KCTD12, ASGR1, CCR1, SLC15A3, MARCO, SLC1A3, LRRC25, SLC7A7, TLR8, GPBAR1, SULF2, MYOF
Column: Table_1.xlsx-Goat_BTM_HNGC-M4_3
Caption: The homologies, novel annotations, and the final lists of BTM genes are provided in **Supplementary Materials**  Click here for additional data file

Genes (28): PARPBP, OIP5, POLA1, EXO1, RPA2, CDT1, MCM4, CDK2, PRIM1, CDC6, MCM5, MCM3, POLE2, ORC6, MCM10, STIL, MCM7, CDC45, FIRRM, TPX2, MCM6, MCM8, MND1, MCM2, PLK4, PCNA, KIF15, POLA2
Column: Table_1.xlsx-Goat_BTM_HNGC-M4_4
Caption: The homologies, novel annotations, and the final lists of BTM genes are provided in **Supplementary Materials**  Click here for additional data file

Genes (32): ENO2, CXCR6, KIF20A, DEPDC1B, CDC20, CENPM, NUF2, LAG3, UHRF1, HNRNPLL, GRAP2, ADGRG1, RNF144A, TYMS, KIF11, TOP2A, UBE2T, ZEB1, CDCA5, FBXO5, RRM2, CENPK, NDC80, CDCA7, MELK, IFNG, ZNF367, CHAC2, MCM6, CEP55, MAD2L1, TACC3
Column: Table_1.xlsx-Goat_BTM_HNGC-M4_5
Caption: The homologies, novel annotations, and the final lists of BTM genes are provided in **Supplementary Materials**  Click here for additional data file

Genes (19): BRCA2, FANCD2, HMMR, POLE2, CEP55, DSCC1, GINS1, CDCA2, DEPDC1B, CENPM, FANCL, CDCA7, GINS2, BRCA1, ANLN, NCAPG2, CDKN3, FANCI, UBE2T
Column: Table_1.xlsx-Goat_BTM_HNGC-M4_6
Caption: The homologies, novel annotations, and the final lists of BTM genes are provided in **Supplementary Materials**  Click here for additional data file

Genes (17): PLK4, NEK2, E2F8, TUBG1, EXO1, PLK1, CDC25C, SGO2, CCNB2, CDC25A, CCNA2, CDT1, CEP72, SHCBP1, PKMYT1, CCNB1, CDK1
Column: Table_1.xlsx-Goat_BTM_HNGC-M4_7
Caption: The homologies, novel annotations, and the final lists of BTM genes are provided in **Supplementary Materials**  Click here for additional data file

Genes (17): NASP, TIMELESS, PCNA, MCM2, E2F7, KIF4A, TOPBP1, MCM3, PRKDC, MAD2L1, RFC5, MCM4, ZWINT, DTYMK, H2AX, RNASEH2A, RANBP1
Column: Table_1.xlsx-Goat_BTM_HNGC-M4_8
Caption: The homologies, novel annotations, and the final lists of BTM genes are provided in **Supplementary Materials**  Click here for additional data file

Genes (16): CENPE, KIF14, PLK4, GMNN, CENPF, DONSON, RBBP8, NCAPH, TRIP13, RRM1, RAD51, ZNF367, SPDL1, CDC6, MASTL, EZH2
Column: Table_1.xlsx-Goat_BTM_HNGC-M4_9
Caption: The homologies, novel annotations, and the final lists of BTM genes are provided in **Supplementary Materials**  Click here for additional data file

Genes (9): C1QA, TYROBP, TLR8, SIRPA, CD58, C1QC, LY96, OLR1, CD86
Column: Table_1.xlsx-Goat_BTM_HNGC-M40
Caption: The homologies, novel annotations, and the final lists of BTM genes are provided in **Supplementary Materials**  Click here for additional data file

Genes (6): AFF2, HOXC11, BPIFA1, H3C6, HOXC10, CA14
Column: Table_1.xlsx-Goat_BTM_HNGC-M41_0
Caption: The homologies, novel annotations, and the final lists of BTM genes are provided in **Supplementary Materials**  Click here for additional data file

Genes (6): SLC7A11, SLC17A1, OBSL1, PEG3, POU4F2, TUBB4B
Column: Table_1.xlsx-Goat_BTM_HNGC-M41_2
Caption: The homologies, novel annotations, and the final lists of BTM genes are provided in **Supplementary Materials**  Click here for additional data file

Genes (7): DMD, PEG3, NPR3, HOXC10, TFAP2A, EPHB1, ERBB4
Column: Table_1.xlsx-Goat_BTM_HNGC-M41_3
Caption: The homologies, novel annotations, and the final lists of BTM genes are provided in **Supplementary Materials**  Click here for additional data file

Genes (10): FABP7, ATP7B, PEG3, H3C6, DAAM2, EPPIN, ADCYAP1, HOXC10, SULT4A1, REEP1
Column: Table_1.xlsx-Goat_BTM_HNGC-M41_4
Caption: The homologies, novel annotations, and the final lists of BTM genes are provided in **Supplementary Materials**  Click here for additional data file

Genes (10): LCP2, COL1A1, PLCG2, FCER1G, GNAQ, SYK, PIK3R5, GNA15, LYN, VAV1
Column: Table_1.xlsx-Goat_BTM_HNGC-M42
Caption: The homologies, novel annotations, and the final lists of BTM genes are provided in **Supplementary Materials**  Click here for additional data file

Genes (15): TNF, VCAM1, ICAM1, SAMSN1, NFKBID, FUT7, CCL5, BCL3, NFKB2, MAP3K8, IL23A, RELB, CCN2, EBI3, CD83
Column: Table_1.xlsx-Goat_BTM_HNGC-M43_0
Caption: The homologies, novel annotations, and the final lists of BTM genes are provided in **Supplementary Materials**  Click here for additional data file

Genes (14): EBI3, IL1RN, BCL3, CCL5, TNIP3, NFKBIA, ICAM1, FUT7, LTB, PRKCD, RELB, BIRC3, IL23A, NFKB2
Column: Table_1.xlsx-Goat_BTM_HNGC-M43_1
Caption: The homologies, novel annotations, and the final lists of BTM genes are provided in **Supplementary Materials**  Click here for additional data file

Genes (10): TCF7, IFI30, CD37, LCP1, ARHGDIB, LCK, MAPK14, FYN, IL23A, IL7R
Column: Table_1.xlsx-Goat_BTM_HNGC-M44
Caption: The homologies, novel annotations, and the final lists of BTM genes are provided in **Supplementary Materials**  Click here for additional data file

Genes (10): FYN, CD2, LCK, INPP5D, SELPLG, ITGA4, PTPN6, ITGAL, FCER1G, SIRPB1
Column: Table_1.xlsx-Goat_BTM_HNGC-M45
Caption: The homologies, novel annotations, and the final lists of BTM genes are provided in **Supplementary Materials**  Click here for additional data file

Genes (25): GNB4, KIF4A, CDC45, SHCBP1, RAD51, TST, ACTN1, KIF20A, CDCA3, REXO5, GINS1, MYB, CDCA7, TYMS, UHRF1, CDK6, ZNRF1, GGH, CDT1, SLC27A2, RRM2, DHCR24, DTL, ZWINT, TOP2A
Column: Table_1.xlsx-Goat_BTM_HNGC-M46
Caption: The homologies, novel annotations, and the final lists of BTM genes are provided in **Supplementary Materials**  Click here for additional data file

Genes (36): RRM2, TSPAN13, MACROD2, BCL11A, ABCB4, CD22, RALGPS2, CD79B, E2F5, EBF1, AFF3, CD19, ADAM28, P2RX5, PLEKHG1, PAX5, BLK, STAP1, PLPP5, KLHL14, TCF4, CD72, SPIB, CD79A, PKIG, MS4A1, CD200, PCDH9, RUBCNL, PNOC, FCRLA, BTLA, CXCR5, VPREB3, PTPRK, BANK1
Column: Table_1.xlsx-Goat_BTM_HNGC-M47_0
Caption: The homologies, novel annotations, and the final lists of BTM genes are provided in **Supplementary Materials**  Click here for additional data file

Genes (26): CD19, KLHL14, RALGPS2, CD180, CD79A, CD79B, EBF1, POU2AF1, MS4A1, KLF8, CXCR5, BLNK, FCRLA, CDK14, PTPRK, TPD52, BCL11A, DENND5B, CELSR1, PAWR, PLEKHG1, PNOC, PAX5, PKIG, TCF4, BANK1
Column: Table_1.xlsx-Goat_BTM_HNGC-M47_1
Caption: The homologies, novel annotations, and the final lists of BTM genes are provided in **Supplementary Materials**  Click here for additional data file

Genes (15): TBC1D9, TPD52, VPREB3, ALOX5, CD180, DENND5B, HHEX, PAWR, BTK, CDK14, PNOC, CELSR1, FCRLA, MEF2C, CD69
Column: Table_1.xlsx-Goat_BTM_HNGC-M47_2
Caption: The homologies, novel annotations, and the final lists of BTM genes are provided in **Supplementary Materials**  Click here for additional data file

Genes (10): CELSR1, CIITA, CD180, PAWR, CDK14, MEF2C, TPD52, TLR10, CPNE5, BTK
Column: Table_1.xlsx-Goat_BTM_HNGC-M47_3
Caption: The homologies, novel annotations, and the final lists of BTM genes are provided in **Supplementary Materials**  Click here for additional data file

Genes (7): CD37, LY9, CD69, TLR10, CD180, GPR18, CELSR1
Column: Table_1.xlsx-Goat_BTM_HNGC-M47_4
Caption: The homologies, novel annotations, and the final lists of BTM genes are provided in **Supplementary Materials**  Click here for additional data file

Genes (13): TNFSF13, PLCB2, APOBR, TYROBP, SPI1, KCNQ1, TLR4, DOK2, SH3TC1, PTAFR, LYN, STAB1, HHEX
Column: Table_1.xlsx-Goat_BTM_HNGC-M48
Caption: The homologies, novel annotations, and the final lists of BTM genes are provided in **Supplementary Materials**  Click here for additional data file

Genes (44): TYROBP, TIMP2, PLCG1, SEMA4A, PAK1, EPB42, ANK1, ARHGEF12, RXRA, KIF4A, BASP1, KLF1, GSN, KLF4, SDC2, VCAN, FHL2, TRIP13, PLXNB2, GATA1, SOD2, ACHE, MSH2, TMOD1, LYN, CDC20, FES, STMN1, SPTA1, ECT2, CCNB1, TYMS, SPTB, MYH10, CEBPA, ASPM, CDH1, HMGB2, DDIAS, GINS1, HBZ, TAL1, FBXO5, BRCA1
Column: Table_1.xlsx-Goat_BTM_HNGC-M49
Caption: The homologies, novel annotations, and the final lists of BTM genes are provided in **Supplementary Materials**  Click here for additional data file

Genes (62): MEF2C, JUN, CD3D, CD19, CD86, PTPRC, CTSH, TRAT1, ZAP70, PLCG1, PRKCQ, TLR2, TLR7, FOS, FYN, TLR10, MEF2A, TLR5, TLR4, BTK, THEMIS, IRAK3, FCER1G, NCKAP1L, CHUK, LYN, CARD11, CCR7, MYD88, CD247, PTPN6, MAPK14, RPS6KA1, LCP2, FCGR1A, KLRK1, TLR6, GRAP2, ITK, PAG1, CD3G, NFKBIA, INPP5D, SLA2, SYK, PAK1, LAT2, VASP, PTPN22, UBASH3A, HCK, FGR, FYB1, DUSP6, CTLA4, CD4, LY96, BTLA, CD3E, CLEC7A, LCK, MAP2K6
Column: Table_1.xlsx-Goat_BTM_HNGC-M5_0
Caption: The homologies, novel annotations, and the final lists of BTM genes are provided in **Supplementary Materials**  Click here for additional data file

Genes (9): CD1E, CSF1R, ANPEP, IL1R2, CSF2RA, CD9, CD1A, IL1R1, CD1D
Column: Table_1.xlsx-Goat_BTM_HNGC-M50
Caption: The homologies, novel annotations, and the final lists of BTM genes are provided in **Supplementary Materials**  Click here for additional data file

Genes (31): PARVB, SELP, ALOX12, VWF, JAM3, TNC, ITGB5, ENG, POSTN, VCAM1, CXCL8, ITGA2B, THBS2, MMRN1, SNAI2, CHL1, COL1A1, ESAM, LAMB1, NID2, ITGB3, MGP, CXCL12, IL1B, TPM1, GPR6, FN1, SLAMF7, ARHGAP6, THBS1, LAMA4
Column: Table_1.xlsx-Goat_BTM_HNGC-M51
Caption: The homologies, novel annotations, and the final lists of BTM genes are provided in **Supplementary Materials**  Click here for additional data file

Paper: PMC8521192 (part 3 of 4)
